Gene lists read by software from the paper's tables and supplementary files (Rummagene). Names were converted to human gene symbols, whatever the organism studied; row order is not kept.

Genes (66): AKAP9, BAZ1A, BCR, CASP8, CLTC, COL1A1, COL3A1, DCTN1, DDX6, ELN, ERC1, ETV6, FAM133A, FAS, FCHSD1, FLI1, FLT3, FOXO3, GPC3, HSP90AB1, IL21R, KCNJ5, KIF5B, KMT2A, LAS1L, LHFPL6, LMO2, LSM14A, LZTR1, MAP2K1, MRTFA, MSN, MTCP1, MYO5A, NAB2, NBEA, NRAS, NSD1, NUTM1, PABIR3, PAX7, PIK3R1, PPP2R1A, RAD21, RPL10, RUNX1, SDHAF2, SEPTIN6, SLC34A2, SMAD3, SMAD4, SMARCE1, SMC1A, SS18, SSBP2, SSX1, STAT5B, TAF15, TLX3, TSC1, TTL, U2AF1, VHL, WT1, ZNRF3, ZRSR2
Column: mmc12.xlsx-Sheet1-Unnamed_1
Caption: et al., 2016 to construct pairwise allele-specific contacts of maternal and paternal genomes respectively (**Table S11**)  Table S11. Details of ten categories of gene pairs in Hi-C simulation and evaluation of HaploHiC, related to STAR Methods. In total, 67 gene pair details are listed with parental and maternal origin contacts division results from HaploHiC

Genes (65): ABL1, ACAA2, ALK, B2M, BACE1, BCL3, BRAF, BUB1, CASK, CCDC149, CD274, CDK12, CLTCL1, EBF1, EP300, EWSR1, FAM47C, FGFR3, FOXO1, FOXO4, GOLGA5, GPM6B, HIPK3, HOOK3, HOXA11, HS6ST2, IGDCC3, IGF2BP1, JAK2, JAZF1, KDM5C, L1CAM, LIFR, LIPK, LMO2, LNX2, MALT1, MS4A4E, NCOR2, NFIB, NLGN4X, NR2E1, NTRK3, NUP214, PDE9A, PER1, PPFIBP1, PPM1D, PRPH2, RANBP2, RET, RNF213, ROS1, SBDS, SLC16A1, SMIM11, SOX2, SSX1, STAG2, TET3, TRPC4, ZC4H2, ZFHX3, ZMYM2, ZNF432
Column: mmc12.xlsx-Sheet1-Unnamed_6

Genes (160): AFG2A, ANKRD26, ANLN, ARHGAP19, ARMCX3, ARRDC3, ASB2, ASPM, ATAD2, BIRC5, BLTP2, BMF, BRCA1, BRCA2, BUB1, BUB1B, CCDC150, CCDC82, CCDC88A, CCNA2, CCNB1, CDCA2, CDCA5, CDCA8, CDK1, CDKN2AIP, CENPF, CENPL, CENPW, CEP128, CEP152, CEP192, CEP295, CEP55, CEP78, CIP2A, CIT, CKAP2L, CKAP5, CSE1L, CWF19L2, CYP1B1, DDIAS, DEPDC1, DEPDC1B, DHFR, DIAPH3, DLGAP5, DUSP16, DUSP5, ECT2, EIF3B, ESPL1, EXO1, FADS1, FAM111B, FAM76B, FANCB, FANCD2, FANCI, FBXL20, FBXO5, FCER2, FOSB, G2E3, GPR183, GPSM2, HELLS, HLA-DOB, HROB, HSPA4L, ICAM1, IFI44L, IL16, ILDR1, ISG20L2, KDM5A, KIF11, KIF14, KIF20B, KIF24, KIF2C, KIF4A, KIFC1, KLHL24, KNL1, L2HGDH, LIN9, MAGT1, MASTL, MCM8, METTL15, MIS18BP1, MKI67, MLX, MSH3, MSH5, NCAPD2, NCAPD3, NCAPG2, NDC80, NEIL3, NEMP1, NR1D2, NUAK2, NUP107, NUSAP1, ORC6, OXSR1, P2RY10, PARK7, PIF1, PIGK, PIGY, PLK4, PLS3, POLQ, PRR11, PSAP, RACGAP1, RAD54B, RANGAP1, RBM26, RBMS2, RFC3, RIPOR2, RNF181, RPS11, RPS15A, RRM2, RSRC1, RTTN, SARM1, SEMA7A, SGO2, SH3KBP1, SKA1, SLC46A1, SMC4, SPN, SRGAP2, STAG1, STAT3, STIL, SYNGR2, TCF19, TENT5C, TLE5, TMPO, TOE1, TRIM59, TRIP13, TRMT9B, TTK, TXNDC5, UBE2C, UBE4B, YPEL5, ZNF519, ZWINT
Column: mmc6.xlsx-Sheet1-Supplementary_Table_5_Differential_expression_between_cell_cycle_phases_using_Bru-seq
Caption: 164 CBE genes, and 39 genes with both ABE and CBE (Tables S3 and **S5**)  Table S5. Differential expression between cell cycle phases using Bru-seq, related to STAR Methods. CBE was observed for 164 genes between cell cycle phases for the maternal or paternal alleles in nascent RNA

Genes (89): ABAT, ABCA3, ADGRE1, APOL1, APOL2, ATF5, BACE1, BLVRB, BMP8A, BOLA1, C1D, C1QTNF6, CAPG, CBS, CCDC74B, CD6, CDK14, CEPT1, CHI3L2, CHRAC1, COL4A3, CPT1A, CREB3L4, CRELD2, CRYL1, CYS1, DCAF4, DENND2D, DLC1, DMXL2, DNTTIP1, DRAM2, EPHX2, FAM185A, FGD2, FKBP1A, FSTL3, FZD6, GBP2, GLDC, HFE, HLA-DQB1, HLA-G, IGSF3, JUP, LAMA3, LHPP, LMO7, LRWD1, MICA, NBPF3, NINJ2, OGDHL, PBX2, PLAU, PMS2, PPFIA4, PTPRS, PVRIG, RABL2A, RBAK, RBMS2, RDH5, RPL21, RPL3, SFXN2, SH3RF3, SLC31A1, SLC37A2, SLC7A7, SLFN12L, SNRPN, SNURF, SNX30, SPIRE1, STAG3, STOM, TCTN2, TERT, TNFRSF1A, TOP1MT, TRAPPC9, TSEN2, TSPO, UBOX5, ZNF217, ZNF331, ZNF717, ZNF813
Column: mmc7.xlsx-Sheet1-Supplementary_Table_6_Coordination_of_allele-biased_TF_binding_and_gene_expression_tf_case_1_Pol_II_2_CTCF_3_Other_TFs
Caption: for all other transcription factors analyzed, 20 of 29 cases have bias agreement (69%) (**Table S6**)  Table S6. Coordination of allele-biased TF binding and gene expression, related to Figure 5. Genes are separated into three groups for Pol II, CTCF, and other TFs. Each gene contains the number of binding instances, the parental bias, and whether or not the bias had agreement with their ABE

Genes (362): ABCB7, ACAT1, ACCS, ACOT9, ACSL4, AFF3, AGPAT4, AHI1, AKAP19, ALKBH3, ANKRD18A, APOL2, APOOL, ARAF, ARHGAP44, ARHGEF11, ARID5B, ARMCX3, ATF7IP2, ATG4A, ATP11C, ATP1B1, ATP6V1D, ATRNL1, ATRX, ATXN7L3B, B4GALT3, BCR, BLTP2, BMP8B, BRWD3, BTK, BTN3A2, BTRC, CAMK2D, CASP8, CCDC126, CCDC141, CCDC88A, CCNA2, CD226, CD36, CDC25B, CDC50A, CDK14, CDKN2AIP, CDON, CENPW, CHD4, CHIC1, CLEC17A, CLMN, COL4A3, COPS5, CRYZ, CSRNP2, CTNNA2, CTSS, CWC15, CXXC4, CYBC1, CYP1B1, CYP4V2, DCTN4, DDIAS, DDX19B, DENND2D, DHFR, DIAPH2, DLGAP5, DMD, DNTTIP1, DOCK11, DOCK5, DPYSL3, DRAM2, EEF1B2, EEPD1, EHBP1L1, EHD3, EIF1AX, EIF2S3, EIF3B, EIF4B, EOLA2, EPB41L2, ERGIC1, ETV7, EXOC8, EYA2, F2R, FADS1, FAM111B, FAM193B, FAM199X, FAN1, FANCB, FERMT2, FHOD3, FLT3, FMNL2, FOXRED1, FRMD4A, FRMD4B, FTL, FYN, GAB1, GALNT4, GHR, GLG1, GM2A, GNL3L, GORAB, GOSR2, GPR180, GRAMD2B, GSDME, GTPBP1, GTSF1, GUCY1A1, GUCY1B1, H3-3B, H3-5, HAUS7, HCAR3, HCK, HDAC8, HDAC9, HDX, HLA-DQB1, HLA-DQB2, HLA-DRB1, HMGN5, HOXB2, HROB, HSPA4L, HUWE1, IDH3A, IDS, IGBP1, IL1A, ILDR1, INTS4, ISG20L2, JDP2, KAT6B, KCNK1, KCNMB2, KCNMB3, KDM5A, KIF4A, KIZ, KLHL24, KLHL3, KLK1, L3MBTL1, L3MBTL3, LAIR1, LAMA3, LEF1, LNX1, LPAR1, LRP12, LRWD1, MAD2L1BP, MAGED2, MAGT1, MARF1, MBTPS2, MCFD2, MED12, MEGF9, METTL15, MFSD2A, MGST1, MIER2, MMS22L, MOXD1, MSL3, MTOR, MYO5B, NAAA, NACC2, NBPF14, NCALD, NDUFA1, NEDD4L, NEXMIF, NIBAN1, NISCH, NKAP, NLRP1, NNT, NOP58, NOTCH2, NPNT, NSDHL, OFD1, OGT, OLA1, P2RY10, P3H2, PARD3, PARK7, PARM1, PDE4D, PDK3, PEX13, PGK1, PHACTR2, PHF19, PHF6, PIF1, PIGA, PIGY, PIK3C2B, PILRB, PIN4, PIR, PLAC8, PLK2, PLS3, POF1B, POLA1, POMT2, PPCDC, PPFIBP1, PPIP5K1, PRDX4, PRIM2, PRKCI, PRPS2, PSME2, PSME3IP1, PTPRS, PVRIG, RAB5B, RAB9A, RAP2C, RAPGEF5, RASSF5, RBBP7, RBM3, RBMS2, RBSN, RHEX, RNF43, ROBO1, ROBO2, RPGR, RPL36A, RPL39, RPL6, RPS15A, RPS20, RPS29, RRAGC, SAMD12, SAMD9, SARM1, SAT1, SEC22B, SELPLG, SENP7, SESN3, SGCE, SH3KBP1, SH3RF3, SHF, SKI, SKP1, SLC11A2, SLC25A14, SLC25A43, SLC2A3, SLC39A7, SLC46A1, SLC9A7, SLFN12L, SMS, SNCAIP, SNRPD2, SNU13, SORBS2, SPATS2L, SPIRE1, SPRED2, SPRY2, SRSF3, STAG2, STARD13, SYAP1, SYK, TAB1, TADA3, TANC1, TASL, TBC1D25, TBC1D4, TBC1D9, TBL1X, THOC2, THSD7B, TIMM23, TLR1, TLR6, TMEM132B, TMEM156, TMEM18, TMSB4X, TNFRSF11A, TNFSF11, TOE1, TOX, TPCN1, TRAPPC10, TRAPPC2, TRAPPC9, TRMT2B, TRMT9B, TSNAX, TTC23, TTN, TUBB6, TXLNG, UBA1, UBE4B, UPF3B, USP9X, VPS54, WASL, WDR74, WRNIP1, WWC1, WWC3, XIAP, XYLT1, YY1AP1, ZFP57, ZFP90, ZNF215, ZNF260, ZNF292, ZNF331, ZNF518B, ZNF529, ZNF567, ZNF587, ZNF597, ZNF606, ZNF608, ZNF649, ZNF701, ZNF711, ZNF737, ZNF765, ZNF772, ZNF813, ZNF841, ZNF850, ZPR1, ZSWIM6
Column: mmc4.xlsx-Sheet1-Supplementary_Table_3_Differential_expression_between_alleles_using_Bru-seq
Caption: 380 ABE genes, 164 CBE genes, and 39 genes with both ABE and CBE (**Tables S3**)  Table S3. Differential expression between alleles using Bru-seq, related to Figure 3. ABE was observed for 380 genes between the maternal and paternal alleles in nascent RNA

Genes (220): ABAT, ABCA6, AFG2A, ANLN, ANTXR2, ARHGAP11A, ARHGAP19, ASPM, ATP7A, ATRX, BCAS1, BCOR, BIRC5, BMF, BORA, BTK, BUB1B, C21orf58, CASP10, CBLB, CCDC74B, CCNA2, CCNB1, CCR6, CD86, CDC20, CDC25B, CDC6, CDCA2, CDCA8, CDH17, CDK1, CDT1, CENPF, CENPO, CENPP, CEP72, CEP78, CHAF1A, CHTF18, CIP2A, CIT, CKAP2L, CKAP5, COL24A1, COL4A3, CPS1, CXXC4, CYP1B1, CYP4V2, DAAM1, DEPDC1, DHFR, DHFR2, DHX58, DIAPH3, DLGAP5, DRAM2, DSCC1, DTL, DTYMK, E2F1, EBF1, ECT2, EHD3, ERCC6L, ESPL1, EXD2, EXO1, FANCD2, FANCI, FBXL20, FBXO5, FEN1, FERMT2, FHOD3, GBP2, GGH, GGT1, GLT1D1, GPSM2, GRAMD1C, H2AX, HAUS8, HELLS, HROB, HSPA1A, HSPA1B, HYLS1, IFI44L, IL4I1, ITGAX, KCNIP2, KCNMB2, KIF11, KIF14, KIF20B, KIF2C, KIFC1, KMO, KNL1, L3MBTL3, LAMP2, LEF1, LILRB4, LRRC45, MBNL3, MBTPS2, MCM10, MCM7, MCM8, MCTS1, MED12, MED14, METTL4, MKI67, MMD, MOSMO, MSH6, MXD4, MYO15B, NADK, NCAPD2, NCAPD3, NCAPH2, NDC80, NEK2, NRF1, NT5E, NUSAP1, OR2T5, P2RY11, PARG, PARP2, PBK, PCLAF, PCNT, PERP, PGK1, PHF13, PHF6, PHF7, PIDD1, PIF1, PIK3IP1, PKNOX1, PLK4, POLD3, POLQ, PPP1R3E, PRR11, PTGIR, PTPN12, PTPRS, RAB15, RAB37, RANGAP1, RBM3, RBM41, RBM7, RECQL4, RNF103, RNF26, RPL36A, RRM2, RTTN, RUMY2, SAPCD2, SASH3, SGO2, SGSH, SIRPG, SKA1, SKA3, SLC22A23, SLC25A10, SLC2A11, SLC31A1, SLC37A2, SMC4, SPATA2L, SRGAP2, SSTR3, STAP1, TBC1D25, TCF19, TERT, TIGD1, TIPE1, TK1, TLR7, TMEM164, TMEM200A, TMEM201, TMEM44, TMPO, TNFSF11, TP53INP1, TRIM6, TRIP13, TUBB, TUBB6, WDFY1, WDR62, WDR76, XAF1, YPEL5, ZNF141, ZNF160, ZNF165, ZNF320, ZNF470, ZNF480, ZNF493, ZNF519, ZNF697, ZNF717, ZNF737, ZNF91, ZWINT
Column: mmc5.xlsx-Sheet1-Supplementary_Table_4_Differential_expression_between_cell_cycle_phases_using_RNA-seq
Caption: 229 CBE genes, and 81 genes with both ABE and CBE (Tables S2 and **S4**)  Table S4. Differential expression between cell cycle phases using RNA-seq, related to STAR Methods. CBE was observed for 229 genes between cell cycle phases for the maternal or paternal alleles in mature RNA

Genes (436): ABAT, ABCA3, ABCA6, ABCB4, ABHD8, ACCS, ACSL4, ADCK5, ADGRE1, ADGRE2, AGAP4, AHCYL2, ALDH16A1, ALDH1L2, ANKRD18A, ANO9, ANXA2, APOL1, APOL2, APOLD1, APOOL, ARHGEF11, ARMC10, ARMCX3, ASB2, ASXL1, ATF5, ATG4A, ATP11A, ATP2B4, ATP6V1E2, ATP7A, ATRX, B3GNT7, BACE1, BCOR, BCR, BLVRB, BMP8A, BMP8B, BMPR1A, BOLA1, BTK, BTN3A2, C14orf132, C1D, C1QTNF6, CAPG, CAPN14, CARD19, CASP8, CATSPER2, CBLN3, CBS, CCDC144A, CCDC74A, CCDC74B, CCDC82, CCDC88A, CCR6, CD226, CD36, CD6, CD86, CDCA2, CDH1, CDH17, CDK11A, CDK14, CDK2AP1, CDON, CEPT1, CFAP68, CHI3L2, CHIC1, CHPT1, CHRAC1, CHRNA5, CHURC1, CLMN, COL4A3, COX11, CPNE1, CPS1, CPT1A, CREB3L4, CRELD2, CRYL1, CRYZ, CSNK2A1, CSTF2T, CTNNA2, CXXC4, CXorf38, CYB5R2, CYP1B1, CYP4V2, CYS1, DCAF4, DCBLD2, DDX3X, DENND2D, DGCR6L, DHFR2, DLC1, DMD, DMKN, DMXL2, DNASE1L3, DNMT3A, DNTTIP1, DOCK5, DPY19L1, DRAM2, DUSP22, EBP, EHD3, EI24, EIF1B, EIF2S3, EIF4B, EIF4G1, EPHX2, EPS8, ERCC6L, EXD2, EXT2, EYA2, FAIM, FAM120A, FAM185A, FAM199X, FAM43A, FAM86B1, FANCB, FCGR2A, FCGR2C, FERMT2, FGD2, FHL3, FHOD3, FKBP1A, FMNL2, FRMD6, FSTL3, FZD6, GBP2, GCC2, GCSH, GGT1, GIMAP1, GIN1, GLDC, GLT1D1, GLTP, GNL3L, GPR174, GPS2, GSTM4, GTF2H5, GTSF1, GUCY1A1, H3-5, HCAR3, HDAC6, HERC5, HFE, HLA-DQB1, HLA-G, HMGN5, HNRNPA1L2, HOXB2, HS1BP3, HS6ST1, HSPA1B, HUWE1, HYLS1, IGSF3, IL6R, IRF5, ITPR1, JHY, JUP, KANK2, KANSL1, KCNIP2, KCNK5, KCNMA1, KCNMB2, KCNMB3, KCTD12, KIAA0930, KLF12, KLF8, KLK1, L3MBTL3, LAIR1, LAMA3, LAMP2, LDLRAD3, LEF1, LHPP, LILRA6, LILRB4, LMO7, LRRC28, LRWD1, MAGED2, MAP2K3, MBNL3, MBTPS2, MCAM, MCTS1, MED1, MED12, MED14, MED8, MEST, MFSD6L, MICA, MMAB, MMD, MORF4L1, MOXD1, MSL3, MT2A, MYL5, MYO15B, NAAA, NACC2, NADK, NBPF1, NBPF10, NBPF14, NBPF3, NBPF9, NCALD, NDUFAF1, NDUFC1, NIBAN1, NID1, NINJ2, NLRP2, NOTCH2, NPNT, NSUN5, NUDT8, NUP62CL, OGDHL, OR2T3, OR2T5, P3H2, PARG, PARM1, PARP15, PBX2, PDK3, PDSS1, PEG10, PERP, PEX6, PGK1, PHF6, PIGA, PKDCC, PLAU, PLCB2, PMS2, PNMA8A, POF1B, POLR1H, POLR3H, POM121C, POMC, PPFIA4, PPFIBP1, PPIP5K1, PPP2R3C, PRIM2, PRKAB1, PRMT2, PRMT7, PRR18, PSMG4, PTGIR, PTGR2, PTPRS, PVRIG, PXN, QDPR, RAB15, RAB36, RAB37, RABL2A, RANBP2, RAPGEF5, RASSF2, RBAK, RBM3, RBM41, RBM7, RBMS2, RDH5, REC8, RHPN2, RIN3, RNASEH2C, RPL21, RPL3, RPL36A, RPL7L1, RPL8, RPS20, RPS27L, RPS3A, RPS6, RPSA, RRAGD, RUMY2, SACK1H, SAMD12, SAP30L, SASH3, SDC1, SEC22B, SFXN2, SH3RF3, SIRPB1, SIRPG, SLC16A9, SLC18A2, SLC25A24, SLC25A29, SLC25A43, SLC2A11, SLC31A1, SLC37A2, SLC7A7, SLFN12L, SLU7, SNRPN, SNURF, SNX10, SNX12, SNX22, SNX30, SOWAHD, SPIN3, SPINT1, SPIRE1, SPRY2, SRP19, STAG3, STOM, SUGP1, SYK, TANC1, TASL, TBC1D25, TBC1D4, TBL1X, TCEANC, TCTN2, TERT, THEM4, TLE4, TLR6, TLR7, TMEM106A, TMEM156, TMEM164, TMEM200A, TMEM216, TMEM44, TNFRSF1A, TNFSF10, TNFSF11, TOM1L1, TOP1MT, TOX, TRAPPC2, TRAPPC9, TRIM6, TRIP6, TRMT2B, TRMT9B, TSEN2, TSPAN12, TSPO, TTC23, TUBB2A, TUBB6, TUSC1, TXLNG, UBE2Q1, UBOX5, UNC93B1, USP48, VAMP5, VDAC2, VOPP1, WARS2, WWC3, XIAP, YTHDC1, ZBED3, ZBTB33, ZDHHC17, ZDHHC2, ZFX, ZNF132, ZNF165, ZNF215, ZNF217, ZNF28, ZNF320, ZNF331, ZNF333, ZNF518B, ZNF529, ZNF558, ZNF695, ZNF697, ZNF701, ZNF711, ZNF717, ZNF737, ZNF75D, ZNF772, ZNF804A, ZNF813, ZNF83, ZNF841, ZNG1F, ZUP1, ZXDB
Column: mmc3.xlsx-Sheet1-Supplementary_Table_2_Differential_expression_between_alleles_using_RNA-seq
Caption: 467 ABE genes, 229 CBE genes, and 81 genes with both ABE and CBE (**Tables S2**)  Table S2. Differential expression between alleles using RNA-seq, related to Figure 3. ABE was observed for 467 genes between the maternal and paternal alleles in mature RNA

Paper: PMC8633971
